Source: Rummagene, which extracts columns of genes from supplementary tables. Genes are given as human symbols even where the study used another organism, and not in the table's order.

Genes (5): CAMLG, SAMD11, GALNT2, SPINDOC, THOC5
Column: main.nxml--Gene
Caption: SNPs correlated with arteries in GTEx were included to construct the DES ISR-GRS model (**Table 2**)  Details of exonic SNP of new generation drug-eluting stent in-stent restenosis genetic risk score modelCAMLGGALNT2C11orf84THOC5SAMD11

Paper: PMC8455661
